Gene lists read by software from the paper's tables and supplementary files (Rummagene). Names were converted to human gene symbols, whatever the organism studied; row order is not kept.

Genes (5): VEGFD, COL10A1, ADAMTS5, MMP11, CAVIN2
Column: btv635.nxml--Gene

Paper: PMC4795614
